Paper: PMC8567843
Gene lists read by software from the paper's tables and supplementary files (Rummagene). Names were converted to human gene symbols, whatever the organism studied; row order is not kept.

Column: Table_1.XLSX-Feuil1-Gene
Caption: homozygous, composite heterozygous, or hemizygous state. Among the 22 shared heterozygous prioritized filtered variants (**Supplementary Table 1**)  Click here for additional data file
Genes (20): DMBT1 TH PATJ EPB41 NOX4 FRG2C C6orf132 KCNIP1 AGAP5 IL11RA IL7 TNIP1 HENMT1 SLC22A13 XIRP2 ZNF717 WDR35 ADGRV1 BPGM CFAP43
